Paper: PMC5968291
Source: Rummagene, which extracts columns of genes from supplementary tables. Genes are given as human symbols even where the study used another organism, and not in the table's order.

Column: crg-0012-0116.nxml--Unnamed_0
Caption: The molecular alterations occurring in ESD and resected specimens are summarized in Table **1**  Summary of immunohistochemical stainingMUC2MUC5ACMUC6CD10CDX-2TP53Ki-67 distributionKi-67 indexMLH1MSH2MSH6PMS2Annexin A10
Genes (9): TP53, MSH6, MUC2, MUC5AC, MSH2, MUC6, MME, PMS2, MLH1
